Paper: PMC10242355
Gene lists read by software from the paper's tables and supplementary files (Rummagene). Names were converted to human gene symbols, whatever the organism studied; row order is not kept.

Column: CAM4-12-11672.pdf-3-KMT2C
Genes (21): ATM ATR ATRX BRAF BRCA1 BRCA2 EGFR EP300 EPHA7 ERBB2 ERBB3 FGFR3 HRAS KDM6A MET MLH1 MSH6 NF1 PALB2 SETD2 TET2

Column: CAM4-12-11672.pdf-11-BRCA1
Genes (14): BLM BRCA2 BRIP1 CHEK1 CHEK2 NBN PALB2 RAD50 RAD51C RAD51D RECQL RECQL4 SLX4 WRN

Column: CAM4-12-11672-s002.docx-1-Gene
Caption: tissues were collected for germline/somatic testing. Demographic data of patients are listed in Table **S1**  Table S1–S3  Click here for additional data file
Genes (29): APC ATM BLM BRCA1 BRCA2 BRIP1 CDH1 CDKN2A CHEK2 ERCC2 ERCC4 ERCC5 FANCA FANCD2 FANCE FANCM MRE11 MSH3 MSH6 MUTYH NBN PALB2 PDE11A PMS2 RAD51D RECQL4 SBDS SDHA WRN

Column: CAM4-12-11672-s002.docx-2-Genes
Caption: tissues were collected for germline/somatic testing. Demographic data of patients are listed in Table **S1**  Table S1–S3  Click here for additional data file
Genes (29): APC ATM BLM BRCA1 BRCA2 BRIP1 CDH1 CHEK2 ERCC2 ERCC4 ERCC5 FANCA FANCD2 FANCE FANCM MRE11 MSH3 MSH6 MUTYH NBN PALB2 PDE11A PMS2 RAD51C RAD51D RECQL4 SBDS SDHA WRN
